Gene lists read by software from the paper's tables and supplementary files (Rummagene). Names were converted to human gene symbols, whatever the organism studied; row order is not kept.

Genes (14): ACAN ATP11A EIF2AK3 GALNS GHSR GRB10 IGF2BP1 IGFBP7 NCAPG OBSL1 PLAG1 PLOD1 TNS3 TUBGCP3
Column: INZ2-20-1124-s005.docx-0-Gene

Genes (15): ACAN ATP11A EIF2AK3 GALNS GHSR GRB10 IGF2BP1 IGFBP7 NCAPG OBSL1 PLAG1 PLOD1 PLXDC2 TNS3 TUBGCP3
Column: INZ2-20-1124-s002.docx-0-Genes; INZ2-20-1124-s007.docx-1-Gene

Genes (14): ACAN ATP11A EIF2AK3 GALNS GHSR GRB10 IGFBP7 NCAPG OBSL1 PLAG1 PLOD1 PLXDC2 TNS3 TUBGCP3
Column: INZ2-20-1124-s002.docx-1-Genes; INZ2-20-1124-s007.docx-0-Genes

Genes (11): ACAN ATP11A EIF2AK3 GALNS GHSR GRB10 NCAPG OBSL1 PLAG1 PLOD1 PLXDC2
Column: INZ2-20-1124-s002.docx-2-Genes; INZ2-20-1124-s007.docx-2-Gene

Genes (11): ACAN ATP11A EIF2AK3 GALNS GRB10 IGF2BP1 IGFBP7 NCAPG PLXDC2 TNS3 TUBGCP3
Column: INZ2-20-1124-s006.docx-0-Genes

Genes (11): ATP11A EIF2AK3 GALNS GHSR GRB10 IGF2BP1 IGFBP7 NCAPG OBSL1 PLXDC2 TUBGCP3
Column: INZ2-20-1124-s006.docx-1-Gene

Genes (5): ATP11A GHSR GRB10 NCAPG OBSL1
Column: INZ2-20-1124-s006.docx-2-Gene

Genes (6): ATP11A EIF2AK3 IGF2BP1 OBSL1 PLAG1 PLXDC2
Column: INZ2-20-1124-s011.docx-0-Proteins

Genes (9): ACAN EIF2AK3 IGF2BP1 IGFBP7 NCAPG OBSL1 PLXDC2 TNS3 TUBGCP3
Column: INZ2-20-1124-s003.docx-0-Proteins

Paper: PMC12618961
